Paper: PMC11909221
Source: Rummagene, which extracts columns of genes from supplementary tables. Genes are given as human symbols even where the study used another organism, and not in the table's order.

Column: 41598_2024_Article_80864.nxml-Table_6-Genes
Genes (10): MT-ND1, MT-CO2, MT-ND2, MT-ND5, MT-ND3, MT-ND4L, MT-ND4, MT-CO1, MT-CO3, MT-ND6
